Source: Rummagene, which extracts columns of genes from supplementary tables. Genes are given as human symbols even where the study used another organism, and not in the table's order.

Genes (23): CDC27 DIAPH3 KIF14 PPP1R12A MYT1 MAP2K1 CEP192 PPM1G GTSE1 PCM1 EIF3A CLIP1 CEP44 EIF4G1 FRYL EIF4ENIF1 CDC25C ARPP19 LARP1 BCR EIF4B CPEB1 CDC42BPA
Column: jcb_202312140_tables1.xlsx-Sheet1-Name

Paper: PMC12542822
